Gene lists read by software from the paper's tables and supplementary files (Rummagene). Names were converted to human gene symbols, whatever the organism studied; row order is not kept.

Genes (5): TRPA1 TRPC6 TRPM8 TRPV1 TRPV2
Column: 424_2014_Article_1590.nxml--Channel
Caption: cobalt and platinum. The published results are summarized in this section and in Table **3**  TRP proteins showing augmented expression after exposure to metal ionsTRPA1TRPC6TRPM8TRPV1TRPV2

Paper: PMC4435931
